Paper: PMC10818127
Gene lists read by software from the paper's tables and supplementary files (Rummagene). Names were converted to human gene symbols, whatever the organism studied; row order is not kept.

Column: SRT-30-e13575.nxml-TABLE_1-Gene
Genes (10): SPRR2B PI3 CXCL1 SERPINB3 SPP1 SERPINB4 S100A7 SPRR3 S100A9 S100A7A
